Paper: PMC5064014
Source: Rummagene, which extracts columns of genes from supplementary tables. Genes are given as human symbols even where the study used another organism, and not in the table's order.

Column: ncomms12969-s2.xlsx-Screen_result-Result_of_siRNA_screening_for_mitotic_regulators
Caption: Supplementary Data 1Result of siRNA screening for mitotic regulators
Genes (502): ETNPPL, CIAO3, TKFC, IFRD2, CCL28, SHFL, KRTAP10-12, RNASE4, SMIM14, ZMYM6, GLT8D1, DEPDC7, PLEKHS1, CDK11B, SPAG6, SEMA3C, USP32, TCERG1L, BMP2K, MAN1C1, SKIC8, FSAF1, MAB21L4, DDX41, QTRT2, GPN2, PPP1R35, DDX19B, ZNF579, ZNF232, F2RL2, ZSCAN21, TNNC1, DNAAF11, SCGB1D1, RUNDC3A, RDH10, KRT28, PIEZO1, GIMAP4, ARFGAP3, LRRC1, TSSK3, C14orf93, CEACAM21, UCP3, SLC33A2, ZNF641, PSTK, LEKR1, PRRC2B, MAP3K7CL, AVPI1, BCL2L15, MYL6B, RXFP2, NDUFV3, CHI3L2, POFUT2, POGK, NACA2, MAGEB16, HEPHL1, GGA2, MRRF, KANSL1, TLE3, INTS6L, VSTM2L, BBLN, TMEM80, ATP6V1B1, OR2T8, ASB12, GRK3, HTR5A, DGKI, HYCC2, KRTAP19-7, TCEAL2, HOOK1, SPICE1, OTOS, TMEM125, HEXIM2, TMEM129, KIF18B, OR4D1, HMGCLL1, PHPT1, CPA5, CLDND2, RXFP3, FCRL6, XYLB, KRTAP2-4, ANKZF1, COCH, ALDH9A1, POLR2C, PRTN3, ZDHHC15, TMEM200A, CAMK1D, AGPAT3, CLK3, GTPBP1, FMNL3, INIP, XIRP2, B3GLCT, EPB41L4A, TMEM169, ZNF688, NEDD4L, RMDN1, SAP30BP, RNF128, RCC1, TRUB1, ACTRT2, GOLM2, CTSE, STXBP5, SH2D4A, PCDHGA12, GALNT5, ACTL7B, CCDC70, CLEC1A, P2RX6, TIMCC, RXFP4, LIMCH1, CCDC15, PTGR2, RPS6KA5, PRICKLE2, PLEKHB2, TRMT44, P2RY10, BTNL9, FITM1, TMEM185A, IRF2BPL, ANKS4B, FGF12, NAGS, GGA3, RABGGTB, NELFB, AKAP5, ASTE1, RHBDL1, ALDH16A1, STARD5, HAUS4, RPAP3, SLC35D2, KRTAP11-1, MAGEA10, ZNF575, GOSR2, CCDC106, ZNF35, NDUFB10, COTL1, RCN3, HNMT, SLC6A15, RGS11, NSUN7, FRMD8, H1-0, CCDC51, OR5F1, PRR16, NACC2, PATE2, GLT1D1, FNDC3A, TUBG1, FNDC4, ADAD2, PEAK3, THAP4, MSTO1, RTP3, ASB11, NSFL1C, LCORL, RNF215, RASL11B, AXDND1, TM2D1, LBHD1, RASL10B, ESS2, HS3ST1, TMEM134, TEKT2, BCKDK, RBM34, HSPBAP1, AKNAD1, LMCD1, ING3, BTN3A2, ZC3H4, WDR81, SCN1B, TRAPPC9, SNF8, PJA2, MRPL34, ZNF155, TCP11, SLC22A12, KALRN, EYA4, OXGR1, ARHGAP30, TRIM21, PROSER1, LZIC, ST6GAL2, MYORG, C1GALT1, ZC4H2, LRP10, LRTM2, FAM32A, DRD1, PTGR3, ITGA11, SFXN1, MZT1, BORCS7, TRIM46, DSG4, ZC3H8, KCNT2, MMADHC, ART4, TSPYL1, CPSF2, LRRC71, TRNT1, ABLIM1, SPEF1, KLHDC4, LPAR2, GIMAP5, SCP2D1, COG7, DYRK3, ANKRD50, CELA3B, MMAB, NSRP1, STK26, ADAM19, GLTP, ARL5A, CPNE3, KCNK6, TAF1B, JHY, KIAA1586, FAM47B, MOB3A, C1RL, CFAP65, MLIP, DHX57, TBC1D9B, FAM3A, GPRIN1, YY1AP1, TBC1D17, MRPL10, SNU13, CCDC89, NOP16, ARAP1, ZNF561, CABP7, PASK, KRTAP9-9, ARK2N, SUDS3, CBFA2T2, ZNF114, ZNF496, KCNAB1, AVPR2, LGR4, TRUB2, PAN2, DMRTC1, AIFM3, ACTR3B, NKRF, TSSK1B, ZNF358, TPRG1, SYT8, TOR1AIP1, GJA5, PYCR2, KRTAP4-9, COX7A2L, ARMC8, OR51E1, SIRAL1, UBQLNL, CARNMT1, ZNF280A, C16orf78, GBA2, GBA1, TRIM74, ZNF483, DIRAS1, SRMS, SUN5, DPH7, ZNF549, IFNW1, CGAS, ABCB11, CCDC9, SMDT1, MRPL1, CYTH4, NKAP, CCDC17, PI4KB, DIPK1B, GTF2I, DPEP3, ASCC3, NRBF2, SYCE1, NAA38, AUP1, C9orf72, FSD1L, CMTM3, SMIM11, ZFP3, CACNG3, PRG2, TCEAL5, LCN9, IQUB, UBR3, MRPL19, MYL5, SH2B2, RNASE7, AMPD3, TDO2, ZBTB44, CSNK1A1, METTL18, UBE2F, CYP4F22, PSMD8, ZMYM5, MMGT1, ZFPL1, KRTAP16-1, SF3A3, RAB3IL1, RGMA, ENKD1, N4BP2, NEGR1, ZNF574, SF3A1, UBXN6, IARS1, ACBD6, ALKBH8, C5orf24, SNX11, RHOT2, SERF1A, KRTAP24-1, PLCD3, ZBTB25, PPP1R26, OR2K2, NPM3, SLC5A2, HADH, USPL1, LIPT1, DDRGK1, LHFPL6, SGCA, KCNH7, NSG2, DCAF7, IFTAP, ARSL, EPHA8, DHRS9, USP30, UPK3B, C3orf52, CCDC149, RPH3AL, BLK, LYG2, MIER2, ERMN, FAM76B, GORAB, NFKBIE, SETD4, MRGPRF, SEC23A, KRTAP3-1, ASPH, EFTUD2, PNMA8A, TSSK2, ZSCAN18, ZNF362, DNAJC8, TTYH3, CARMIL3, KCTD4, ZNF786, PDZD4, SKA1, ZNF23, EDC4, CALD1, ECHDC2, IFNK, LHPP, ULK3, RAB29, PRPH2, SLC27A4, WFDC11, YOD1, TMEM41A, RBFOX2, TBC1D10C, RBM41, FOXRED2, RFLNA, NLRP10, TREML4, KRTAP12-2, IGIP, LUZP1, SLC60A1, COXFA4, KCNAB3, ACAD9, TRIM52, E2F6, NSD2, SNRNP200, TBC1D7, TEKT1, C1QB, POU2AF2, BAHD1, KRTAP26-1, GARIN2, SIGMAR1, SIGLEC11, ZNF479, EDC3, ZNF649, RHEBL1, ICA1L, KRTAP13-2, HAUS7, SYTL2, CUEDC1, ZC3H10, GOLGA2, HMBS, LRRFIP1, TIPARP, SLC27A2, CRISP2, C1orf210, PPIL2, GET1, ACY3, SPINDOC, WDR5B, PYM1, RHPN2
